Paper: PMC9127603 (part 1 of 3)
Source: Rummagene, which extracts columns of genes from supplementary tables. Genes are given as human symbols even where the study used another organism, and not in the table's order.

Column: mmc2.xlsx-Table_S2A-Table_S2A_Differentially_expressed_genes_between_the_CM_IM_and_NCM_subsets_in_healthy_children_Related_to_Figure_1_anf_Figure_S2A; mmc2.xlsx-Table_S2A-Unnamed_11; mmc2.xlsx-Table_S2A-Unnamed_16; mmc2.xlsx-Table_S2A-Unnamed_21
Caption: (DEGs) between the CM, IM and NCM subsets from healthy children (Figure S2A and **Table S2**)  Table S2. Differentially expressed genes between the three monocyte subsets in healthy children, related to Figures 1 and S2(A) Differentially expressed genes between the CM, IM and NCM subsets in healthy children, related to Figure 1 and Figure S2A. (B) The significant biological processes associated with Differentially expressed genes between the CM, IM and NCM subsets in healthy children, related to Figure 1 and Figure S2B
Genes (1349): RASGRP2 VCAN ID1 BCL3 MYO7A GSKIP IL17RA STK40 RAP1GAP2 METTL1 VNN2 PIP5K1A SYNGR1 MS4A4A DIPK2A STX3 GASK1B HEXB ENTPD6 NRBP2 NLRX1 TNFRSF25 CLEC10A RNF24 SLC22A5 MERTK SCPEP1 RAB34 KCTD12 BCS1L PDE7A S100A12 AHR ADAM9 DBT TCF7L2 ACSS2 BANK1 SDC3 TRIM13 TPP1 RAD23B HIC2 ZNF747 TMEM71 ABCC6 MROH6 OGFRL1 SLC25A45 SELL CYTH4 C1orf115 TMC8 LGALS12 CCNE1 GNA15 AGTPBP1 PWWP2B SPRED1 MINDY1 RBP7 FCGBP GLIPR2 DNAAF2 RPS27L FAM162A HDAC7 AMDHD2 RAD51B CYP4V2 ADGRA2 REPIN1 GPR84 RBKS EGR1 ST3GAL5 MPP7 ZP3 KCNQ1 PICK1 KIAA0040 TPCN1 RARG ZMYND15 TNFRSF8 MYO10 PCSK5 SIGLEC9 TGIF2 IL12RB1 TMEM134 C5AR2 CSF3R FUOM F13A1 WDR62 SCD RAB37 PARP15 PPARGC1B ETHE1 LGALS2 KNOP1 ANKLE1 PTPN6 TDRD9 GHRL IMPA2 APLP2 HSPB1 SIPA1L3 IDNK ZBED3 FNDC3A RINL NREP SHTN1 MYO19 CARMIL1 TBC1D10A SRGAP2C CEACAM1 MBD2 DDB2 UCK2 MINDY3 MYO15B ECHDC3 LYPD2 TBC1D10C SERPINB1 UAP1L1 FAM13A SERINC5 TMEM8B SAMD4A MPO FBLN1 TREM1 DGKA TSPAN2 SAXO6 LPAR2 CHCHD10 ZNF236 TLR5 CXCL8 CD74 ZNF789 IL21R AGTRAP BHLHE40 OSBPL1A GPR174 STEAP3 PAQR8 RHOF CLU PLXDC2 TNFRSF10A CYP27A1 ANXA1 CACNA2D3 IER2 TRMT61A HBEGF SGPP1 HNMT FIBCD1 SLC15A3 NETO2 ST14 MLLT1 ENTPD1 RELL1 NT5C DDIT4 KIF21B DYSF S1PR4 CFAP46 PNPLA2 CRTC3 NDRG2 TRPM2 CLTCL1 FCAR TBC1D2 FXYD6 KLHL8 CREB5 ATP6V1F FCGR2C IL4R JUNB ARMH1 SLCO4C1 SNX9 CISD1 PRMT6 LAT2 SLC48A1 SIAH2 SOCS3 DENND3 CSF2RA PHF19 SNAPC3 GPR160 MS4A6A CD163 MSRB1 TMA16 NRP2 CSTB SLC68A1 ZZEF1 HMOX1 IL1RN GNGT2 PGLYRP2 FURIN OSM IFITM2 S1PR3 PDXK SLC38A7 PTPN7 APH1B ICA1 PHTF2 RRAS ZFP36L2 NFAT5 GOT2 IL6ST AQP9 LYN PRF1 H2AC6 HFE CDC42EP1 MAST3 RASAL3 ADCY3 THEM6 TRPT1 GLT1D1 CAPG GGT1 TSTD1 FBXL5 ICAM5 ZNF467 CLEC6A DPAGT1 TRANK1 PLBD1 CD209 CD79B DSC2 C1QB TFB1M SLC44A1 RUNX3 BEGAIN RAB3D MGAT4A MFSD2A UTRN PANX1 XPNPEP2 RHOBTB2 LPGAT1 CD63 PGM2 SLC37A3 APOBEC3A TMEM63C KLF12 PDE8A RIN1 GSTM4 KCNK13 RELL2 PCNX1 ABI3 RFFL UST FGFRL1 CABP4 CEP68 PTPN13 SNAI3 PPM1L IL13RA1 CITED4 TIAM2 GPR20 SLC37A1 CPEB4 HP P2RX1 CCR5 GPR141 SCRN1 MGAT4B PYGL CD300LB ABCC3 BNIP3L NLRP3 TMEM161B ABHD11 HAAO CYP1B1 NEK3 CTNNBIP1 ULK2 LRRC25 TPM4 TLR2 CTSL PLIN3 CD14 RHOC PTGDR2 RFX2 SWAP70 ZBTB7A IL3RA KLF2 LZTS2 ST3GAL6 DEGS1 PDIA5 GLRX KCNA3 SLC29A1 DYRK2 APOBEC3F IGSF6 NIBAN2 HES4 HDAC6 TBC1D16 SYTL1 ANKRD22 AIG1 CD33 NEFH C10orf105 FAM20A NKTR TMEM184B CPOX CRISPLD2 WDR25 MAP3K21 ITGB7 UBE2D1 CKB E2F1 FZD1 ZNF629 UBASH3B NBEAL2 CORO2A HCST RILP FOS P2RY6 CD38 RGL4 CD302 TMED10 ACSF2 RNF207 PPCDC GUCY1A1 PTPN22 P2RY1 CMKLR1 TBC1D2B C5orf15 ATG7 TGIF1 TUBB1 SLC36A4 TBCD PLA2G7 CYB561 PPP1R17 RFTN1 MGAM PARP1 PHACTR1 JAML CKS1B TRIM14 SERINC2 MS4A14 DGCR2 HDHD5 ARHGEF19 RTN1 PKM SLAMF8 DDAH2 KIAA0319L CREB3L2 MS4A7 CD36 TBC1D1 C2CD5 CNEP1R1 CDK5RAP2 PXN SEMA4C LTA ZCCHC24 ARID5A CTSZ CTSA FCN1 PIP4P2 TAGLN2 HMGCR UPF2 ZBTB4 MIF4GD RNASE2 ARHGAP27 NCF4 SIGLEC15 USP11 ATP6V1A CMTM3 IL6R ZNF701 GUCY1B1 TGM2 TMEM123 GDPD5 TNS3 ARHGAP10 PPBP MPEG1 CEACAM4 SLC26A11 MPST LTO1 MARCO CPNE2 HAUS5 KIF13A ADGRE1 RBBP8 SNX24 RAB24 FRMD4B SLC22A16 IFITM1 THBS1 MAGED2 ACAP1 FAR2 CLCF1 INSIG1 TMEM150B PTPRE MED11 SLC25A25 INTS6 LAMP2 CD82 SHISA4 EPHX1 TTC9 STOML1 FOLR3 PTGS2 SOAT1 NLRP6 ASGR1 P2RY8 COMT CCDC6 CLEC2B SNCA CEP85 BPI LPAR1 XYLT1 SIGLEC10 ATP6V0A1 FNDC3B GSN CSTA RABL2B SSBP4 GALE RCN2 FAR1 UIMC1 E2F3 PIK3CG IRAG2 SLC47A1 CD99 SMIM3 UBQLN4 COX17 FERMT3 ABRACL QSOX1 PARP8 CD1C ALCAM ARHGEF40 TMEM144 IL4I1 GPBAR1 BATF3 SGSH ZBED11 DUSP2 NFATC1 MGLL VPS53 KNDC1 ATP1B3 CD93 VDR ROGDI CYTIP MOB1B METTL9 FNIP2 TUBB ORAI2 MPC1 VAV3 CHI3L2 MEGF9 IPCEF1 PEA15 CRLS1 CCND2 OAF SLC22A4 METRN PRR5 GAS2L1 GLMP KLHDC8B AP2A1 POU2F2 AKT1S1 GRN TTLL3 CHSY1 TRAPPC14 ALDH2 PHOSPHO1 IFT43 NMNAT1 TBC1D8 PLBD2 GM2A ATG4C L3HYPDH PLPPR2 CSK PLCXD1 HMGB2 TMC6 GPR183 ABHD5 OXER1 MCOLN1 UHRF2 NR1H3 SNRPG NIBAN1 CXXC5 LINGO3 S100A9 NEK4 EPS8 MAP4K2 MLXIP MILR1 ZNF121 GALM RIT1 CBX7 PEAK3 ATRN LMNB1 TMEM106A FCGR3B PDGFRB TNFRSF10D OPLAH E2F2 RAP1B RPA3 AIF1 ALDH16A1 APP ACTN1 ARAP2 ADA PHF21A NAALAD2 SLC2A3 ZKSCAN8 CD1A PCGF6 RABGGTB DLC1 CTSB SYTL3 PRCP F5 PGGT1B GNA12 CDYL2 SLC33A1 GFOD1 CMC1 MOV10 ECT2 EDN1 DUSP5 PAFAH2 CREG1 CR1 ITPKB SDSL ARHGEF10L FCGRT TNFSF13B KLF3 RTN3 P4HB RNF125 CPNE8 TLR6 HSH2D TALDO1 SPNS3 ARHGAP26 LRRK2 ING5 S100A8 CLEC4E KMO ALOX15B SLC5A10 OTULINL RYR1 CES2 FMO5 CTSD FGD4 TFEC VAT1 RAPH1 EPHB2 BATF ERMP1 RELT CYFIP2 CSTF2T ACP2 EHD1 RUNX2 ANO6 DEF8 VPS29 FN1 TSEN54 BKGD CD1D DCTPP1 ICAM2 SYNJ2 KBTBD11 ADGRE5 CYP4F22 EIF4G3 SDCBP RCC2 NUCB2 GNG2 TECPR1 LMAN2L S100B RNF122 CD58 GPAT3 CLK4 CHD9 NTHL1 PMVK LILRB4 CRAMP1 MXD3 POLD4 TESC MITF FES LONRF1 ZC2HC1A ELMO1 ST6GAL1 RNF144B PPDPF MCFD2 LBR SLC22A15 HAGH CCDC18 LNPEP COX7B NAP1L1 SLC1A4 KNSTRN ITGAM TMEM121B PCGF5 SGMS2 CPM PRRG4 LPAR5 NOD2 SLC2A6 CATSPERG SPIDR FAM43A CAMK2D MPZL2 LCP2 SERPINF1 ING2 TFDP2 MGST1 MAFB FCER1A IFT57 RAP2C PNPLA6 CHST2 SOCS6 EAF2 MRAS FAM110A NCEH1 LGALS3BP POFUT1 CCNL2 SIDT2 ENDOD1 G0S2 ERLIN1 FOSB RNF217 NHS GFI1B MYO1G SH3BP5 IRAG1 TOP1MT AGO4 PDCL3 GGTA1 MARCKSL1 PFKP SH2D1B SUCNR1 KCTD20 TNFSF12 FAM117A UBTD1 NR4A1 PRDM1 EPB41 WLS SSR1 HSD17B4 SUSD3 APOBEC3G ATF5 RABGAP1L PHC1 PTAFR MYOF RCAN3 HDAC4 ACY3 SOD1 L3MBTL3 RBM47 CLEC4A UNC119 ARPIN ZNF703 GPD2 CLMN FHL1 PABIR3 SNX33 RUSC2 HSPA5 STEAP4 FAM114A1 RBMS2 VGLL4 TEX2 TSPAN14 ANXA4 SH3GL1 CNIH1 GLB1 BTG2 PDE4A LIMD1 CERK IDH1 SMAD1 SGK1 RAB11FIP1 TRPS1 SMYD2 IKBKE CDC42EP4 B4GALT1 DUSP3 GRAMD4 CSRNP2 JAG1 SLC38A2 RGS12 LAMB2 LY86 TSPO PNMA1 LILRB1 ADD2 CCDC88C SAT2 ANKH PLD3 NDST1 OSCAR DMWD ARRDC4 LRP11 PRKD3 STIM2 ZNF516 REC8 MLC1 IQGAP2 FLOT1 CIRBP FZD2 NRM ARHGAP22 C19orf38 ADIPOR2 SLC29A3 ADHFE1 IVD FCGR1A TCIRG1 DRAP1 MVB12B CD84 CNOT8 SEMA3A KDM7A HNRNPLL TKFC PAPSS2 TMPO INPPL1 CEBPD FNTB TAGLN APOBEC3D SMARCD3 SVIL LRRC8C SEMA4B MID1IP1 SPRYD7 MZT2A NTAQ1 CLPX LDLR SLC43A1 WNT5B EMILIN2 STING1 CAPN1 DGAT2 PKN1 BIRC7 DGKD NATD1 RMC1 NSMF PDZD11 CISH PIM3 HOMER3 GPATCH11 CUX1 PEX3 NFKBIA PATL2 CXCR2 VMO1 LRRC75A HERC3 CYP2S1 SCARB1 CANX CTSH HEBP2 SCARF1 EVL SLC18B1 AKR1B1 HK2 THAP6 CLEC4G F2RL1 FAAH PTPN1 SIGLEC1 PEPD ITLN1 FKBP5 ARRB1 CEACAM3 SQSTM1 CLEC4F ASPH PGM1 PSRC1 C3 MAGEF1 RBM4B NECAB3 MFSD6 JARID2 PROK2 ITGAL PPP2R3B NRG1 TNNI2 HEG1 TCN2 PTPRJ CLEC4D DSTN ABHD3 PPARD TMEM170B EML4 RELB LDHB FCGR3A BID ITSN2 RHNO1 EVI2A PGGHG YPEL3 PRNP VSIG4 HCAR3 PLD1 ELK3 RNASET2 TBC1D14 HSD17B11 LILRB2 NFKBIZ LMTK2 PLAC8 NIPAL2 GK5 MGST2 SCART1 AGAP3 SLC39A13 SNTB1 DHRS9 SPN PADI2 CUEDC1 QPRT TMEM245 TM6SF1 PNPLA1 KCTD3 SELENON TCEAL4 TST CLIC4 TP53I11 ADAM19 RASA3 ITGA5 CLIP4 AP1S2 TAF4 SPECC1 MYCL PDE8B TNFSF13 SH3YL1 GPR35 BMP2K NUDT18 BLVRB SIGLEC7 SYT17 CLEC11A C1QA ALS2CL GBA1 PGD ARRDC3 TTC7A TTLL4 HINT3 USP48 SAT1 RETN RAB27A CDH23 CSF1R OSBPL5 IGSF8 RPS19 XKR8 IL17RC CREB3L4 FCHSD2 TLE5 TRIM36 COA7 CDKN1C RPP25 UVSSA CHST7 ATP8B4 RBIS CXCR4 RPF2 DPYSL2 ARSD PLP2 NFE2 IER3 PTGES PAAF1 NAIP PAFAH1B3 CCDC24 CROCC2 CD59 CPD JADE2 RBM38 RNASE6 PHACTR2 SLC27A1 GPR162 LYZ TCP11L1 ARMCX6 ACOX1 DUSP28 PITPNM1 HEXA CYB5R1 TSPAN4 CHST12 NT5DC4 PTP4A1 MARVELD1 QPCT TUBA1B MAN2B1 DHX32 CDK2AP1 CST3 NOTCH4 CCR1 ZBED1 PPIF SLC40A1 SH2B2 MTG1 ZBTB7C PTK2 TNFRSF9 GABBR1 CHST11 CD47 TSHZ3 STARD10 TNFSF14 SFMBT2 SPTBN1 AMPD2 PHYH PPT1 ALOX5AP NFE2L3 DPYD HLX WDR4 WSB1 PRADC1 GALNT7 CDK4 CYFIP1 CNPY4 LYNX1 TNFRSF1B BTN2A2 TCTA CDK6 TMEM175 P2RY10 KLF10 HS6ST1 HOXA1 ANXA6 HPSE GDAP1 PTP4A3 PEX10 DGKZ SH3BP2 AVPR2 ANKRD26 TMEM205 ADAM15 TNFSF8 TACC3 ZNF324 C17orf58 CCR2 IFITM3 CASP5 SH2D3C SPARC PECAM1 EPHB6 TPPP3 DDIAS ASGR2 SLC44A2 HK3 CSTF1 TMEM192 NCF1 MBOAT7 PLCB1 SNED1 CX3CR1 FPR1 LYST CCL3L1 HIP1 SLC2A9 SPHK1 DNAJC10 CCDC149 SH3PXD2A EMB KIAA1958 SLC17A5 ETS1 JUN COPS9 TSKS LHFPL2 ZYG11B NR4A2 MTSS1 LIN7A PLAAT3 COL8A2 IL27RA RTN2 CES1 RASA1 MTX1 CLEC5A DENND4A BLTP3A PADI4 CPVL KDELR1 ASB2 SMOX ACADVL TMEM107 EPHB3 FAM219A ANO10 SGMS1 RBBP7 USP6NL CD200R1 SLC16A5 KCNJ15 RAB11FIP4 DPEP2 GAA LRP1 GSTA4 TRERF1 NUP62 GPA33 FMNL2 RAB29 TNFRSF1A CDIP1 UBE2E1 HIF1A DOCK5 GPR137B NEURL1 ARID5B GPRC5C LTB4R BAZ2B FUT7 TSPYL2 ADAM8 BASP1 BLMH SLC16A1 GYS1 DSE BST1 PLCB2 IGF2R MAP4 CRTAP STAB1 SMIM30 CCDC92 CCL3 PRIM1 SERPINB8 MICAL2 CAMKK1 LTB C11orf21 BBS2 LENG8 ADA2 B3GNT5 TNPO2 IGFBP6 TJP2 LITAF HSD17B8 SH3RF1 FOLR2 CRAT ARHGAP24 IER5 ADGRE2 NECTIN2 NLRP12 L1TD1 SEMA4A P2RY12 PSTPIP1 PIK3AP1 LST1 EEPD1 CATSPER1 AOAH TMEM91 IRF8 SORL1 RITA1 ATP2A3 NUDT17 CLMB CXCL16 SFTPD HIC1 SIRPA CKAP4 GPX1 ALDH1A1 SLC25A29 VEGFA LRMDA PRPS2 NOL4L CD9 NISCH ADRB2 SPRYD3 PXMP4 SLC35B2 HAUS8 GPR153 AMPD3 PPM1N MPRIP SNX18 MACF1 GCA MAPK3 TXN MNDA ELMO2 ZNF700 MCEMP1 TBL2 IRAK2 PAG1 GAS6 ZNF385A XBP1 ADAM28 EIF4E3 PLAGL2 CCNY PRR5L SETBP1 FBN2

Column: mmc3.xlsx-Table_S3A-Table_S3A_Top_100_PC1_and_PC2_genes_for_CM_IM_and_NCM_subsets_in_Dengue_versus_Healthy_Related_to_Figure1B_and_Figure_S4
Caption: dengue patients were not necessarily uniform for all the three subsets (Figure S4D and **Table S3**)  Table S3. Differentially expressed genes between the three monocyte subsets of dengue versus healthy, related to Figures 1, 2–6, and S4(A) Top 100 PC1 and PC2 genes for CM, IM and NCM subsets in Dengue versus Healthy, related to Figure1B and Figure S4. (B) Differentially expressed genes between CM of dengue versus healthy, related to Figure 1C. (C) Differentially expressed genes between IM of dengue versus healthy, related to Figure 1C. (D) Differentially expressed genes between NCM of dengue versus healthy, related to Figure 1C. (E) Top 100 most DEGs in Dengue versus healthy in CM, IM and NCM, related to Figure 1C. (F) Direct targets of master regulators of transcription factors (TFs) for each regulatory network, related to Figure 1D. (G) List of adjusted P-values for bar graphs is shown in Figure 2,3,4,5 and 6, related to Figures 2–6
Genes (96): SELENOF SPCS1 PARP9 ST3GAL5 RDH14 PPA2 MGST3 PDCD10 MYD88 TATDN3 C3orf38 C1orf52 MCTS1 CHCHD2 GLUL CREG1 ZNF684 SP100 SDHB PDZD11 L1TD1 SHISA5 EAF2 OSTC TRAF3IP2 TMSB10 IFI44 SKP1 RPL26L1 HMGA1 IFI44L C5orf22 UQCRQ ANXA4 COX7A2 TPST1 MEA1 RBMS1 NDUFB3 COX17 NDUFS4 MMADHC SNRPC COX5B PSMB1 MRPS14 GBP3 GADD45A HIGD1A S100A11 CUL1 PLAC8 DENND1B CLIC1 PLCD1 MTHFD2 COA6 B4GALT4 NDUFS5 MPLKIP S100A8 COX7B ATP5MF SMIM30 SF3B6 NTPCR NDUFB4 SRI BLVRA SUMO1 TPMT NDUFB2 PLCXD1 SNRPG DCP1A SEM1 NDUFB11 TPM3 CD2AP HEG1 SUB1 SFT2D1 MRPL22 ATP5ME FAM8A1 SHLD3 ATP6V0E1 RHEB S100A9 NDUFA1 BUD31 MRPL44 PHACTR2 GALM CYCS SEC61G

Column: mmc3.xlsx-Table_S3A-Unnamed_1
Genes (87): STING1 TMCO1 NSDHL DARS2 SLC35B2 TARS1 IPO11 ATP1A1 TBC1D8 IFT56 TMEM140 RAB29 ARMCX6 DHX15 CHMP7 NEIL2 BYSL TARDBP CHI3L2 PIP5K1A CSTF2 USO1 CAD SLC39A1 THOC2 MCM7 TRIM56 LYSMD3 LIN9 USP33 COPB2 CENPL VPS37A UMPS TLR1 USP53 TEX38 PDIA4 HAT1 MCM3 APEX2 MRPL18 CHCHD7 USP42 DIPK2A CCT5 GBP6 GIMAP7 RARS1 NUDT9 RIPK1 SYNGR4 ATP6V1B2 ETFDH AMD1 TRA2B TMED5 CLDN23 MFN1 PLPBP PGRMC1 WDCP HECTD3 DTYMK RCC1L TFEC CENPO TXLNA GGCT NASP TIFAB TASL PYCR2 NUP205 ERI1 CD109 MAK16 RIMOC1 ZRANB2 VTA1 GMPPB RUMY2 PPID GFM2 MANF ERRFI1 SMARCA5

Column: mmc3.xlsx-Table_S3A-Unnamed_4
Genes (87): ARHGEF11 KDM7A PTPN7 C4A SLC71A1 CCRL2 REEP4 UBA3 FCGR1A RAB1A KIAA2013 PHF1 PDLIM7 SLAMF8 STK17A B4GALT4 DYSF HS6ST1 SHISA5 COQ10B NIBAN1 GLRX DNAJB4 PHACTR2 ARF1 HNRNPLL PNPLA1 LRRC4 PEX2 GINS4 PADI2 TMEM59 EPHB2 NEU1 H2BC21 MTX1 CENPW FYB1 NMI MUC1 SRA1 H2AC6 PSMA5 SLC10A3 PLK2 SUMO1 RHEB GIMAP4 PGD ZBED11 SMIM29 MMADHC IGF2R ZNRF2 MRPS18A TNS3 IL6ST MFF RHOH H2BC12 PTP4A1 CUL1 TFEC COX17 DCTN6 S100A8 ATP6V0E1 CCR1 ARMH1 CTBS C2 TAF7 UBE2D3 MINDY1 IFI44L SPSB1 H4C9 GCA SMIM10 S100A6 SRGAP2C ELOC CLIC1 GPBP1 CD14 NDUFB3 LMNB1

Column: mmc3.xlsx-Table_S3A-Unnamed_5
Genes (60): LRCH4 TRA2A AGER YTHDC1 NBPF10 MDM4 EBLN2 PPIG HDGF DIAPH2 NBPF15 ATP6V1E2 LPP AKAP9 RBM34 RCSD1 BCLAF1 LUZP1 SRRM1 RNPEPL1 ATRX RHOQ RBM33 TMEM185A ZNF316 TNRC18 DHX29 HMCES BTBD9 ZDHHC23 CD74 EPM2AIP1 ZCWPW1 SRSF3 ISY1 ZBED6 YRDC TTC13 UBE2E3 ABTB1 POLE4 ZC3H15 PRRC2A HIPK1 H3-3A ADAP1 PRRC2C POLR1F MTF2 FAM221A CDK11B RNF44 BAG6 RRAGB GYPC PPP3CA DYNLT3 C2orf68 SPDYA MYLIP

Column: mmc3.xlsx-Table_S3A-Unnamed_8
Genes (91): GLRX PLP2 SUB1 SKP1 TAF12 MED12L RPS20 FKBPL RAB1A RHEB TMEM50A S100A11 C2 CISD2 SNRPG UBE2V2 CLIC1 TMSB10 RTL8A GNG5 NDUFC1 GNG5B PRDM1 ANAPC13 PSMA5 SMIM29 SRI DPY30 NSL1 SLC50A1 HEXB NMI TXNDC12 COA6 UBXN2A MNDA LSM2 TCTA COMMD8 MEA1 ATP6V0E1 HAX1 ABT1 TMUB1 SUMO1 ATOX1 BPGM DNAJC19 H4C9 CIRSR CMC1 MRFAP1 LAMTOR3 TMEM59 MXD1 HLX HSD17B11 LMAN2 GINM1 MCTS1 SELENOF KGD4 H1-2 SAT1 POLR2K PTTG1 C3orf38 PDZD11 SEM1 EAF2 SNX3 FBXO8 CD53 NDUFB3 ATG5 MRPL36 PRDX4 SELENOT LTAP1 PDCD10 SMIM15 TTC1 FUNDC1 SFT2D1 GCA HAVCR2 ARPC5 BTF3L4 CNIH4 RBMS1 DUSP23

Column: mmc3.xlsx-Table_S3A-Unnamed_9
Genes (79): PDGFC PDCL3 RAPGEF6 MACO1 HNRNPA3 L3MBTL3 DAP HNRNPDL FOXK1 BCAP31 ANKRD23 NHP2 LANCL2 YBX1 CAPZB ULK4 IGF2BP2 WDR77 GATAD2B SPCS3 DYNC1LI1 NUP42 BAG6 NHSL1 CAMK1 USP49 IFRD2 RHOQ ENOX2 HDGF PTMA EML4 VCF2 IMMP2L POU5F1B CDK6 HNRNPD FAM229A RPL22 CHM PDAP1 WASF2 CMSS1 RYBP KIF13B EVI5 MTFR1L USF3 NBPF10 AKAP9 PRPF38B WDR43 RPP21 TMEM87B DUSP7 ZNF703 F8A3 EBNA1BP2 AUP1 PPP1R2B POLR1C ZBTB18 CCNI MAP4K4 RNF168 SDAD1 RBM3 STEEP1 HAAO CDV3 DRAXIN EEF1A1 FAM3A TBC1D19 RNF44 ANKRD17 BZW1 DDX46 KLHDC10

Column: mmc3.xlsx-Table_S3B-Table_S3B_Differentially_expressed_genes_between_CM_of_dengue_versus_healthy_Related_to_Figure_1C; mmc3.xlsx-Table_S3B-Unnamed_5; mmc3.xlsx-Table_S3B-Unnamed_13
Genes (565): NRIP1 CSTA SPSB1 MAIP1 KCTD14 RAB37 JADE1 XAF1 PTPRO FCER1A PRSS21 PSTPIP2 MAFF PELO RASGRP3 MAP3K8 CBR1 ADM PEA15 MAGEH1 PSMA3 DTX3L C1QB CKS2 ATOX1 TTC3 STARD4 ZBP1 PLK1 MSR1 RPS21 TESPA1 BIRC5 ITGB7 IL15RA SAMD9L FGFRL1 HSD3B7 THOC7 CX3CR1 ATP5MF HESX1 ATP5ME EPHA1 ARL4A RNF125 IFITM1 BRCA2 HMGA1 MAFB SGMS1 ANXA4 UBE2S ISG20 ACOT2 PLAAT4 RPS27L TNFAIP6 TMEM255A SNCA KLHL5 PML DDX60 CYB5A FAM135A TMEM150A BLVRA ACOT13 SCCPDH CKS1B CCNA2 USP18 PSMB9 TPPP3 PSMA6 CST7 NUAK2 SURF6 SLC7A5 DDB2 ACOX2 PHLDA1 CMTM3 APOL4 ATP10A CUL1 FCGR1A SRSF6 INKA2 IFI6 PSMA4 IGFLR1 MRPL22 NCOA7 B4GALT5 TMEM126A C1D SPATA13 CDC20 MAP3K14 CREBZF NDUFB9 GOLT1B SLIRP HCAR3 ERG28 HSH2D SC5D FCGR3B EIF4B TOP2A NLRP1 FRMD3 TK1 PTX3 COX8A SKIL PRKAR2B ATF3 TXNDC17 NFKBIZ ZC2HC1A SP140 CCND3 RNASE3 DEFB1 NDUFB3 IFI44L PFDN4 TMEM126B ZCCHC2 MRPL13 MX2 IFI16 SIGLEC1 DCTN6 H1-4 BUB1 CNNM3 IFIT2 LONRF1 CD4 ROMO1 UQCC5 CD38 RHOH DST TAMALIN IFI35 DNAJB4 ATP5MJ LY6E OAS3 SRGAP2C H1-0 SPAG5 SPATS2L CMPK2 GSTO1 NMI APOBEC3F DNMBP TMSB10 PEX14 AVPI1 DHCR24 SPHK1 TPCN1 ARHGAP18 COX6A1 DUSP5 SRGN RPS6KA5 SLC68A1 SH2B2 POLR2K GBP2 BATF2 CXCL8 CXCL10 AXL MX1 SNAI1 TCN2 EEF2 COX6C RSRP1 COX7A2 IFIT3 TNFSF10 NDUFA12 PFKP COX5B ZNF641 CCL4L2 GPATCH11 CD274 HGSNAT IDNK APOBEC3A LGALS9 IL13RA1 COX7B IL12RB1 ZNF124 PHACTR2 CD2AP EPS8L1 SEL1L3 MRPS18C TGFBR1 CYBRD1 ATRN DHX58 CEP89 NDUFA1 ANKRD22 CTSL RTN1 TGM2 C3 DBI OASL IFITM3 TRIM22 FMNL2 RPA3 ADA DNAJC15 FMO5 PIM1 NT5C3A MTHFD2 CXCL2 RTP4 COX17 C1GALT1C1 S100P STAP1 MOV10 PARP12 IGFBP4 HIGD1A GCNT1 PARP3 VPS9D1 MYL12A RPS29 CBX7 CISD1 JCHAIN LDLR NAT9 RGL1 JDP2 GCLM HERC6 PDCD10 LMAN2L IDH1 STAC3 NDUFB1 RAP2C MAPK6 ZC3H12D HAPLN3 PLAC8 STAT1 BRWD3 MACROH2A2 EIF2AK2 IFI27 CCL4 XRRA1 BCL2A1 FPR2 ATP5F1E FLNB NBPF1 CRYZ GPR155 ATP5MK IFI44 ACO1 PLSCR1 SAMD9 GUCY1A1 MCM2 SAMD4A SNRPD2 SLC39A8 MYOF ARAP3 ACAT2 IL27 RPL26L1 UQCRH RRM2 UPK3A KLHL22 PET100 TMT1B PTTG1 CPM EREG GGTA1 NEXN INSIG1 MT2A FLT1 WDR91 PDCD1LG2 LUC7L3 FDFT1 H1-3 PSMA5 AGRN IRF4 AGAP3 COXFA4L3 TMOD2 CDIP1 MRPL14 S100A8 RHBDD3 MXD1 FAM20A CCL2 IRF7 IFIT1 DDIT4 FCGR3A TNFRSF10C AEN SMIM30 RIN1 KCNK6 RMI2 ID2 SRI ATM TCF7L2 FAS CNP CCNA1 PSME2 NFIL3 LGALS3BP RNASE2 P2RY6 CD69 TNFRSF8 C2 PRDM1 UNKL CMC2 OGFRL1 NDUFS4 NDUFAB1 FBXO6 ANXA2R C1QC CDKN1A TXN TNFAIP3 UBE2L6 CTSW MPO SERPING1 ISG15 GBP4 FAM8A1 MKI67 TRIM69 HEG1 TXNDC16 COA6 POMP FDXR PTGS1 SLAMF7 CNIH4 NECTIN2 CDK1 HBA2 MYBL2 ZDHHC1 SELENOK SECTM1 IMPDH2 CXCL11 ARAP1 IDI1 TRIP6 ABRACL CTSD B2M JUP TNNT1 APOBEC3G H2BC12 CCDC88B CMKLR1 CD63 PARP9 UQCR10 IFI27L2 CD40 NAMPT TIMM8B STK17A BTG3 EZH1 MSMO1 MYL6B SLC38A5 BATF3 ETV7 COQ8A ZC3H12A DHCR7 RSAD2 CCL3 HBB LY96 IL6 GBP5 NCAPD3 PDZD11 PLBD1 FKBP5 GRIN3A PFKFB3 PCNT MGST3 FAM168B CD58 CYP2U1 S100A4 CH25H H2BC5 GPR65 H4C9 GPD2 APOBEC3D H2AJ CCL20 SLC37A2 KIAA1958 GAPDH NKG7 KLHDC7B DIPK1A IL21R MS4A4A FABP5 SAMSN1 SMYD4 MT1X FOSL1 PRIM1 E2F2 PRR5L CXCL3 SIRPD RESF1 GAS6 PHF11 CLU TIMP1 AIM2 FFAR3 TPX2 DDX60L PIM3 MMD SIGLEC11 MRPL54 ZNF684 CCNB2 CHML ATP5PO PREPL RIDA SDC3 CHMP5 SQOR SEC61G DHFR TIFA COPS9 GGH SESN1 EPSTI1 GTF2H5 SOCS1 RUFY4 STMN1 VAMP5 CMC1 ARID5B GBP3 COX7C COXFA4 LGALS1 SMIM26 EEF2K IFIT5 TMTC1 TTLL4 ADAMTS2 PLGRKT TRMT6 MZB1 NET1 SEZ6L OAS2 RPL27 ATP6V1G1 RRAS H1-2 NDUFB6 RGS10 HSPA1A HSF1 GMPR OPTN H2BC21 PCNA MYL12B SMAD1 NDUFA3 DIP2A OTOF GBP1 TNF KGD4 SNRPG IFITM2 CYCS RNASE1 LAP3 S100A6 IL1B H2AC6 CEP55 CREBL2 FFAR2 EIF3L HMGB2 RPL9 BLNK CD79B GADD45A SQLE RPS15A ZNF266 HERC5 SPATA6 PSMB3 RBX1 C1QA SORL1 ELOVL3 UBASH3B

Column: mmc3.xlsx-Table_S3C-Table_S3C_Differentially_expressed_genes_between_IM_of_dengue_versus_healthy_Related_to_Figure_1C; mmc3.xlsx-Table_S3C-Unnamed_5; mmc3.xlsx-Table_S3C-Unnamed_13
Genes (963): ADM FPR1 SLC9A7 PLD3 CROCC2 LYPD2 NFIL3 GPR18 MCEMP1 RSAD2 SH2D3C PPP1R17 CD80 SELL IL1R2 IPCEF1 GCLM LRG1 IL6ST CRTC3 STAP1 HSPA13 PELO TMEM144 H2BC21 IFITM3 SPATA6 ZNF350 VCL MDK SAMD9 UBE2G2 ZFYVE26 VCAN CDKN1A HCAR2 PRRG4 CEBPD RAB44 RBKS ABHD14A F3 SLCO4A1 LARS1 GK ATP8B4 PLBD1 C2 IL4I1 HSD3B7 ABCA1 IFIT2 PUM3 GPR35 FKBP5 DDX60 CES1 NEXN MYL12A KCNJ15 FFAR2 CREG1 SLC17A5 FNDC3B DST TIAM2 TMEM62 MT1H KREMEN1 IL18 ASGR2 SERTAD1 MRPL14 C1QC TCF4 CYP2U1 HESX1 RSRP1 PHLDA1 SEZ6L NFATC1 CYB5A SIGLEC11 SIGLEC1 SIAH2 QPCT RHBDD3 CXCL10 TMEM123 EVI2A IL27 RHOC NAT9 ARAP3 MS4A6A ACOX2 GLT1D1 SH2D1B RNASE3 GRIN3A PNPLA1 GLUL CXCL3 ZC3H6 ZNFX1 AMPD3 MSMO1 IGF2R THBD ETV7 FLVCR2 CCRL2 CDADC1 ZNF79 PRSS21 PCYOX1 GPR65 FAM117A RCN1 LMNB1 BAG3 PDLIM7 ALCAM GFOD1 NOL11 PLK2 PLD4 PRPS2 ANXA3 FAM8A1 ACOD1 TMT1B EPS8L1 FAM168B ETFRF1 FFAR3 NSMF MINDY1 JARID2 HS6ST1 RIPK2 C5AR1 MED21 ZNF561 TMEM106A SAMD4A NAMPT PHF11 ZNRF2 STEAP4 TATDN3 NR1H2 CD300E NAAA DCUN1D3 GPR180 PTP4A3 MRPS25 DCTN6 RNASE2 EIF2AK2 CMPK2 CERKL IPO7 POFUT1 STX3 LHFPL2 TMEM60 TRIM52 TREM1 LGMN H3C10 MSR1 MAPK6 FAS INAFM1 VENTX OAS3 PID1 RGL1 RAB13 RPL21 PIM2 SLAMF7 DHX58 B4GALT5 LDAH ZBTB16 CHEK2 MT1F C6orf120 NHERF1 CDIP1 RPL41 FOSL1 GPT2 RBMS2 SP140 HSPA6 ID1 ZNF765 MZB1 APBB3 TRIM5 CISD1 S100P DUSP2 IFI44L SCRN1 PARP9 PFKP TAGLN G0S2 PIEZO1 RAB20 CKS2 SCAPER GNG2 OTOF PLEKHG2 ALDH1A2 LYST CNIH4 DENND1B SLC7A1 TBC1D2 NCAPD3 SLC2A3 PAFAH1B3 TACC3 RALGDS CEP83 SEL1L3 BLM USP15 SLC12A8 TOP2A SRGAP2C STK17A EEF2 CDKN1C IRF7 SLC46A1 PDCD1LG2 SMIM26 SOCS7 NCOA7 CLCN4 SOCS3 H2BC12 DNAJB4 HSPH1 DNAJC15 RHOH CCDC51 KIAA0040 FRA10AC1 GPR153 CD40 IPO5 POU2F2 ZNF296 ICAM1 ZNF766 AEN S100A12 TREX1 HBEGF COXFA4L3 JPH4 ITPKB TCF7L2 SND1 ADK TXN NDUFB9 PPA1 OAS2 MICALL1 ARID5B HAPLN3 NDUFB3 RCN2 PLK3 WDR54 BPGM GNL3L EARS2 SYNJ2 CSTF2T NCF1 CERK THAP2 FZD5 RFTN1 MMP19 LGALS3BP PPM1F LRRC4 SLC7A5 STARD4 KNDC1 CUL1 TIPARP TMEM126B ZNF93 ANKRD22 CASP5 GABPB2 RIGI CSF2RB MLC1 SLC7A8 MIF4GD OASL NDST1 CHST7 PML PPP1R15B DDX28 C1GALT1C1 CCL20 ADORA3 CYFIP2 AIRIM MRPS18C SDC2 ZNF703 TPPP3 FOXO1 IER2 IL1B LXN ARHGAP32 PROSER3 SIPA1L2 MAP1LC3A ACVRL1 S1PR4 LY6E QPRT BCL2A1 FAM234B SLC6A12 CCL3L1 NR4A2 APOBEC3H S100A9 MICA CTSA IFIT3 DRAM1 MAPK13 DSTN ZNF140 ICA1 TRAPPC4 H1-2 GPER1 MKNK1 VAMP5 SLC25A6 WDR25 NRIP1 IRAK2 CD163 EEF1A1 SGMS1 SRSF1 LTB4R GBP3 CXCL2 LDLR DIPK1A SLC39A8 IFI6 CEMIP2 PIK3CG ARMC5 ENTPD6 PHLDA3 RPL7 LRRC75A L3MBTL3 MSRB2 SCN1B FSD1L TOR1B LYRM7 CBR1 ARMH1 CKAP4 KBTBD11 ENPP2 GABARAPL1 SLC37A4 CCL4L2 CSRNP1 CMTR1 KDM7A IFI27 CRISPLD2 PHLDA2 ZNF429 GPR20 KIF21B PLA2G12A NFE2L2 TNFRSF21 GPR160 TNFAIP3 TEC CD63 PRKDC ITGA4 RPL5 HLX ZNF331 AQP9 IFIT1 PIM3 FAM3C CCL2 CCDC92 ACOT13 STAB1 ACAP1 GDPD5 FAM20A ELOVL3 CXCR2 CCR2 RNF19B HMGB2 STARD10 LILRB4 PLAC8 C1orf54 EIF3L TAP1 MNT ZNF641 INO80C PSTPIP1 CALML4 IFI35 APOL4 AK4 MCL1 STAC3 AHNAK CD72 PLTP OLFM1 MCTP2 ADCY3 LRRK2 CMKLR1 FCGR3B IDO1 ADAMTS2 ST8SIA4 PRDM1 CDKN2C RNF207 ATM FAR2 RIN2 RAD51B ACP2 SIRPA SESN2 DGAT2 AIFM2 RPH3A ETS2 GBP1 MNDA P2RY6 RPS27L KIAA0319L MXD1 EXOC3L1 BCL3 PHC2 LZTS2 CYB5R2 MS4A4A GZMB VAT1 NTPCR FLT1 APOL3 KIAA1958 DEFB1 GAS6 HPSE CD69 CD79B MAP3K6 COL9A3 PLGRKT SLCO2B1 MGAT4A AGO1 DYSF CEBPA PAXBP1 TMEM150B HEXB HERC5 PDE4B COX7B AGRN FCGR1A STAT1 EIF4B TMEM273 GZF1 TRAPPC6A RPL3 SNAI1 IDH1 GPATCH4 SPATA13 SLAMF6 SIGLEC7 CASP10 ACRBP TNFSF13B EBI3 ZCCHC2 TIMP1 SELENOK CD82 HAUS4 DTX3L GPX3 KCNJ2 TRIM69 HERC6 RPL10 TCN2 SESN1 MAD2L1BP CD81 SPATS2L HNRNPLL SHISA5 RASGEF1B RNF24 PIP4K2C MVB12B MAP3K8 CRADD LIMD1 MT1G EXOSC5 NTNG2 FLT3 CD300LF CIMAP1B XYLT1 PPME1 LMTK1 RAPGEF2 CREBZF MCRIP2 APOE ETHE1 GGTA1 EREG ATP10A ZNF684 NFKBID SDC3 CHMP5 CASP4 CAMKK1 DDB2 CTSB SMIM3 OPTN CDC42EP2 ZNF438 LIMK2 CXCR1 PTPRO CYP20A1 RUFY4 PTAFR BRCA2 GATD1 TNS1 MYBL2 SLC2A1 KCTD14 CNP UBE2L6 PADI4 CLEC6A LYNX1 GIMAP6 NECTIN2 ACSL3 PABPC1 MAIP1 DTD1 HSP90AB1 GPD2 SMPDL3A XKR8 SERPINF1 ISG15 PSMA6 KRT10 PPM1K GNA15 B4GALT4 BLVRB PHF21A TMEM37 RFX3 AVPI1 PTP4A1 DUSP1 CRIP1 SURF6 KIFC3 ANXA2R CLU SDS CH25H HSH2D NLRP3 MYO7A RAB37 GPX1 RPL4 PCCA PTPN7 BUB1 TIFA LAS1L NFKBIE ZNF267 CDK2AP2 PTGER2 TNNT1 IKBKE SPTBN1 ELP2 CKB TBC1D22B PCNT NINJ1 SIRPD NR4A3 GADD45A MAFF ANKRD28 SLC71A1 DNASE2 FDXR RASA3 ZBTB5 ST14 RRM2 ZBTB24 IL15 CYSTM1 FRMD3 VNN2 NEURL1 LRRC61 CDS2 LY96 LTB AURKA C8orf58 IL1RN H4C9 SOCS1 EVL XPNPEP3 CLEC5A IFITM1 ATF3 CLIC4 FSTL3 CNNM3 MARCO CCR1 LAP3 H2AC6 STAT4 TTC3 CRACR2B TNFAIP6 SQOR BLZF1 COTL1 MT1X RNASE6 MX2 MPO GLRX NOTCH3 BASP1 ANAPC1 H1-0 CTSD PIGW PDE7A PGD TRIM7 PLSCR1 FLOT1 CSNK2A2 EPSTI1 TMTC1 ADCY9 PTGS1 NOXA1 CYP1B1 TRAPPC14 PRXL2B NEFH THEM6 SAXO6 DSE MT1E SYNJ2BP NUP188 SAMSN1 MYO7B ZSCAN5A BCAT2 SERPING1 MSRB1 SOD2 HHEX ABTB2 ACO1 DDIT4 COA6 NSMCE2 USP18 RNF8 TNFRSF8 VEGFA TGM1 IER3 PRIM1 DHCR7 ERLIN1 APOBEC3A PLAUR PLAU JUP TGIF1 ZC3H12A SLC48A1 OSM VARS1 PPIF WDR4 ISG20 PHC1 MAP3K7CL H2AJ DDAH2 CYBRD1 GGT1 ITGB7 PIM1 MDM2 GALM PRKD2 HEATR1 TRMT61A CCL4 CCL3 DNAAF1 CLEC4E CYP4V2 PHOSPHO1 PPP1R15A MKI67 ANKRD9 TMEM255A PCBD1 NFKBIA C1QA RMI2 SLA NOL6 IFI16 RTN1 LUC7L3 ZNF688 TAGAP TESC CTSL AIM2 ITM2C RPLP0 EIF4G3 S100A8 TRIP6 PARP3 MGST1 TFEC GMPR ALOX5AP IGFLR1 RTP4 ITGAM THBS1 RPL22 NT5C3A BATF2 BLNK SHMT2 ACE PLAAT3 TRPV4 CBFA2T3 CD274 PIP5K1A CCL8 SRPRB NAIP PLEK GBP5 PAQR8 CD14 GIMAP4 JCHAIN IL23A FPR2 SPN STOM PRR7 SPHK1 CCDC86 NIBAN1 C1QB UBE2S IFI44 FAM110B OLIG1 ZNF668 MX1 GK5 METTL1 SCCPDH GM2A ATRN CAMK1D ARHGAP18 FBXW8 SERPINB2 AMIGO2 FAM110A SLC31A2 COX7A2 CREM H2BC5 LYRM1 IGFBP4 ACSL1 TIAM1 SAMD9L ZC2HC1A LAMC1 BCL2L14 ZDHHC1 KLHDC7B AXL NPL FXN ANKH TUBG2 CXCL11 PCNA PFKFB3 IL6 NAP1L1 VSIG4 GPR141 ZC3H12D GRN CD38 TSC22D1 GPR84 GPR183 NCF4 IFIH1 ALDH16A1 SCARF1 CFH RELB SNED1 CHST12 BMF NXT1 RNASE1 MT2A NR1H3 TMC8 SRSF6 CA5B TNFSF10 MAP2K6 EIF3F XAF1 SH3PXD2A UQCC5 RILP GAR1 ARL5B CHML ID2 MICB CD2AP SRGN PHF1 IL15RA SLC68A1 TRIM22 PTX3 ADAM8 JUN ACTA2 PDGFRB NKTR H2AC11 SLC22A4 HIF1A LRRCC1 AFF1 ZBP1 PABPC4 ABI2 RASGRP3 NBPF1 DTYMK EPHB2 PLAAT4 ACTN1 UPK3A NFKBIZ FXYD6 CXCL8 TNFSF9 HP NAPA RSAD1 BTG3 NMI WDR11 ZNF496
